Paper: PMC8913830
Source: Rummagene, which extracts columns of genes from supplementary tables. Genes are given as human symbols even where the study used another organism, and not in the table's order.

Column: 12672_2022_474_MOESM2_ESM.xlsx-S3-Table_S3_The_full_names_of_pyroptosis-related_genes
Caption: Supplementary material 2 (XLSX 980.6 kb)
Genes (33): AIM2, CASP1, CASP3, CASP4, CASP5, CASP6, CASP8, CASP9, ELANE, GPX4, GSDMA, GSDMB, GSDMC, GSDMD, GSDME, IL18, IL1B, IL6, NLRC4, NLRP1, NLRP2, NLRP3, NLRP6, NLRP7, NOD1, NOD2, PJVK, PLCG1, PRKACA, PYCARD, SCAF11, TIRAP, TNF

Column: 12672_2022_474_MOESM2_ESM.xlsx-S4-Table_S4_Gene_sets_related_to_infiltration_by_TME_used_in_this_study
Caption: Supplementary material 2 (XLSX 980.6 kb)
Genes (653): ABAT, ABCA1, ABCB1, ABCD1, ABTB1, ACADM, ACP5, ACTG1, ACTR3, ADA2, ADAM28, ADAM8, ADAMTS12, ADAMTS3, ADGRE1, ADGRE3, ADRM1, AHCYL1, AHCYL2, AHSA1, AIF1, AIM2, AKNA, AKR7A3, AKT3, ALCAM, ALDH1A2, ALDH3A2, ALDH9A1, ALOX15, AMPD2, AMT, ANK1, ANKRD22, ANXA5, APOBEC3A, AQP9, ARHGAP15, ARHGAP25, ARL1, ASB2, ASGR1, ASGR2, ATIC, ATP5F1A, ATP5F1B, ATP5MG, ATP6V1A, ATP6V1B2, AXL, B3GALNT1, B3GALT2, B3GAT1, BACH2, BASP1, BBS12, BCL11B, BCL2, BCL2L1, BCL6, BIRC3, BIRC5, BLK, BRIP1, BST1, BST2, BTN2A2, BTN3A2, BTNL8, C1GALT1C1, C1QB, C1QC, C1orf162, C1orf54, C2CD4A, C2CD4B, C5AR2, C5orf15, CA2, CALD1, CAMTA1, CAPG, CAPZA1, CARD8, CASP5, CBX6, CCDC88A, CCL1, CCL13, CCL14, CCL18, CCL20, CCL21, CCL23, CCL26, CCL3L1, CCL3L3, CCL4, CCL5, CCNA1, CCNB1, CCR2, CCR7, CCR9, CCT6B, CD101, CD109, CD14, CD151, CD180, CD19, CD1D, CD2, CD200, CD207, CD209, CD22, CD27, CD300LB, CD300LF, CD302, CD33, CD36, CD37, CD38, CD3D, CD3E, CD3G, CD4, CD40, CD47, CD48, CD52, CD53, CD59, CD6, CD68, CD69, CD7, CD70, CD72, CD79B, CD83, CD84, CD86, CD8A, CD96, CDA, CDC25C, CDC5L, CDC7, CDH2, CDH3, CDHR1, CDK5, CDK5R1, CEACAM3, CEACAM8, CEBPA, CENPF, CETN3, CFHR3, CFL1, CFP, CHRM3, CHST12, CHST15, CLEC10A, CLEC17A, CLEC1A, CLEC4A, CLEC4C, CLEC5A, CLEC7A, CLEC9A, CLIC2, CLIC3, CLTB, CMA1, CNPY3, CNPY4, CNR1, CNR2, COL23A1, COL4A4, COL5A3, COX7A2L, CPA3, CPM, CR2, CREB1, CREB3L4, CREB5, CRTAM, CRTC2, CRTC3, CRYBB1, CSE1L, CSF1, CSF1R, CSF2, CSF2RA, CSF3R, CSNK2A2, CSRP2, CSTA, CSTB, CTBS, CTPS1, CTSD, CTSG, CTSS, CTSZ, CXCL1, CXCR1, CXCR2, CXCR4, CXCR6, CYBB, CYP27A1, CYP27B1, CYRIA, CYTH1, DAB1, DAB2, DACH1, DAPK1, DAPK2, DAXX, DAZAP2, DBNL, DCAF12, DDX17, DDX55, DEPDC5, DGKH, DHFR, DLC1, DLEU7, DLL4, DNAJC12, DOC2B, DPP4, DPYD, DRC2, DUSP14, DUSP2, DUSP6, DYNLL1, DYRK2, EGR3, EIF1, EIF3M, EIF4A1, ELMOD3, EMP1, EMP3, ENC1, ENG, ENTPD5, ERBB3, ESCO2, ETS1, EVI5, EXO1, EXOC6, F11R, F12, FABP1, FABP5, FADD, FASLG, FBXO30, FCAR, FCGR1A, FCGR2A, FCGR2B, FCGR2C, FCGR3A, FCN1, FCRL1, FCRL2, FCRL3, FCRL5, FCRLA, FERMT3, FES, FFAR2, FGF18, FGF2, FN1, FOSB, FOSL1, FOXP3, FPR1, FPR2, FRAT2, FRMD4A, FST, FSTL1, FTL, FUCA1, FURIN, FUT4, FUT5, FZD2, FZR1, GAB3, GABARAP, GASK1B, GATA2, GATA3, GATM, GBP3, GEMIN6, GFPT2, GIPR, GLS2, GMPR, GNAI1, GNG7, GNLY, GPR137B, GPR18, GPR183, GPR25, GPR27, GPR65, GPRC5C, GPSM3, GPT2, GPX1, GRB2, GREM2, GRIN1, GSTA4, GZMA, GZMH, GZMK, HAL, HAVCR1, HDAC9, HDC, HDGFL2, HELLS, HEY1, HIGD1A, HIVEP2, HK3, HLA-DOB, HLA-DQA1, HLA-DQA2, HLA-E, HNMT, HOXA1, HRH1, HS2ST1, HS3ST1, HSD11B1, HSPA4, HSPA6, HSPB6, HTR2B, HUNK, HVCN1, IARS1, ICAM2, ICAM3, IDH3A, IFT80, IGF1, IGF2, IGFBP5, IGSF6, IKZF1, IL10RB, IL12A, IL17A, IL17C, IL17F, IL17RA, IL17RC, IL17RE, IL18BP, IL21R, IL23A, IL26, IL2RB, IL32, IL3RA, IL4R, IL5RA, ILDR1, INKA2, INPP5F, IRAG2, IRF1, ISM2, ITGA2B, ITGA4, ITGA9, ITGAL, ITGAM, ITGB4, ITIH2, ITK, IVNS1ABP, KANK2, KDM4C, KIF11, KIR2DL1, KIR2DL2, KIR2DL3, KIR2DS1, KIR2DS2, KIR2DS4, KIR2DS5, KIR3DL1, KIR3DL2, KIRREL3, KLHL21, KLHL7, KLRC1, KLRF1, KLRG1, KNTC1, KRT23, KRT80, KRT86, L1CAM, LAIR2, LAMC1, LAMP2, LAMP3, LCK, LCORL, LDB3, LGALS1, LGMN, LILRA5, LILRB5, LIPA, LMNB1, LONRF3, LRP1, LRRC32, LRRC42, LST1, LTC4S, MAGED1, MAK, MAN1B1, MAPK7, MARCKSL1, MARCO, MBP, MC5R, MDH1, METRNL, METTL21A, MFAP3L, MGAM, MICA, MICAL3, MICB, MINPP1, MLST8, MMD, MMP12, MMP15, MMP25, MNDA, MOCOS, MPL, MPZL1, MRC1, MS4A1, MS4A2, MS4A6A, MSRB1, MYL6B, NAA16, NCAM1, NCF1, NCR1, NCR2, NFATC2IP, NIBAN3, NKG7, NME8, NOS2, NOTCH3, NPL, NR4A3, NRP1, NRP2, NUCB2, NUF2, OFD1, OGT, OSBPL1A, P2RX5, P2RY10, P2RY14, PARVG, PDCD1, PDCD1LG2, PDCD6, PDE4B, PDE6C, PDIA4, PDPN, PELO, PHLDA1, PHRF1, PIK3IP1, PILRA, PKD2L2, PLA2G4A, PLAU, PLEK, PNOC, PNPLA6, PORCN, PQBP1, PRC1, PRDX1, PROK2, PRSS23, PSAP, PSAT1, PSMC4, PTGDR2, PTGER2, PTGES2, PTGIR, PTGS2, PTRH2, RAB1A, RAB27B, RAB38, RAE1, RAET1E, RALB, RBMS3, RCSD1, RDX, RETNLB, RETREG1, RGS1, RGS16, RHOA, RNASE2, RNASE3, RNF125, RNF141, RPL37A, RPS24, RPS7, RPS9, RRAGD, RRP12, RTKN2, RUBCN, RYR1, S100A12, S100A4, S100A8, S100A9, SAMSN1, SAV1, SDCBP, SEC14L1, SELE, SELL, SELP, SERTAD2, SH2D6, SH3KBP1, SIGLEC10, SIGLEC5, SIGLEC7, SIGLEC8, SIGLEC9, SIRPA, SIT1, SKAP1, SLA, SLAMF9, SLC15A3, SLC18A2, SLC25A37, SLC35B3, SLC6A4, SLC7A7, SMCO4, SNURF, SP100, SPCS3, SPIB, SPP1, SRA1, ST3GAL6, ST8SIA4, STAB1, STAC, STAP1, STEAP4, SYNM, TACSTD2, TAGAP, TBX21, TCL1A, TEX264, THBD, THUMPD2, TIGIT, TIMM13, TLR8, TMBIM6, TMED2, TMPRSS3, TNFAIP2, TNFRSF10C, TNFRSF17, TNFRSF1A, TNFRSF6B, TNFSF14, TNIP2, TOGARAM2, TRAF1, TRAF3IP2, TRAT1, TREM1, TREM2, TREML1, TREML4, TSLP, TXNIP, TYRO3, UBASH3A, UBD, UPK3A, UPP1, VCAM1, VNN1, VNN2, WNT5B, XPO6, YBX2, ZAP70, ZCCHC2, ZEB2

Column: 12672_2022_474_MOESM2_ESM.xlsx-S6-Table_S6_Spearman_correlation_analysis_of_the_ptroptosis-related_genes
Caption: Supplementary material 2 (XLSX 980.6 kb)
Genes (29): AIM2, CASP1, CASP3, CASP4, CASP5, CASP6, CASP8, CASP9, ELANE, GPX4, GSDMA, GSDMB, GSDMC, GSDMD, IL18, IL1B, NLRC4, NLRP1, NLRP2, NLRP3, NLRP6, NOD1, NOD2, PLCG1, PRKACA, PYCARD, SCAF11, TIRAP, TNF

Column: 12672_2022_474_MOESM2_ESM.xlsx-S6-Unnamed_1
Caption: Supplementary material 2 (XLSX 980.6 kb)
Genes (28): AIM2, CASP1, CASP3, CASP5, CASP6, CASP8, ELANE, GPX4, GSDMA, GSDMB, GSDMC, GSDMD, IL18, IL1B, IL6, NLRC4, NLRP1, NLRP2, NLRP3, NLRP6, NOD1, NOD2, PLCG1, PRKACA, PYCARD, SCAF11, TIRAP, TNF

Column: 12672_2022_474_MOESM2_ESM.xlsx-S9-Table_S9_The_prognostic_value_of_1208_pyroptosis-related_DEGs_were_assessed_by_the_univariate_Cox_regression_model
Caption: Supplementary material 2 (XLSX 980.6 kb)
Genes (1207): A2M, ABAT, ABCC3, ABCC8, ABI3, ACBD7, ACP5, ACSL6, ACSS3, ACTA2, ACTG2, ACTL6B, ACTN1, ADAM12, ADAM22, ADAMTS1, ADAMTSL4, ADAP2, ADARB2, ADCYAP1R1, ADM, ADPRH, AEBP1, AGAP2, AGTRAP, AHR, AIF1, AKT3, ALDH5A1, ALDOC, ALOX5, ALOX5AP, AMER2, AMER3, AMOTL2, AMZ1, ANG, ANGPT2, ANGPTL4, ANKRD22, ANKS1B, ANXA1, ANXA2, ANXA5, AP3B2, APBB1IP, APC2, APLN, APLNR, APOBEC3C, APOBEC3F, APOBEC3G, APOBR, APOC1, APOC2, APOL1, APOL4, AQP5, ARAP3, ARHGAP15, ARHGAP18, ARHGAP30, ARHGAP4, ARHGAP44, ARHGAP9, ARHGDIB, ARHGDIG, ARID5A, ARK2C, ARL4C, ARPC1B, ARPP21, ARSJ, ASCL1, ASF1B, ASIC1, ASIC4, ATCAY, ATF3, ATOH8, ATP1A2, ATP1A3, ATP2B2, ATP2B3, ATP6V1G2, ATP8A1, ATP9A, ATRNL1, B2M, B3GNT5, BACE2, BASP1, BATF, BATF3, BCAN, BCAT1, BCL2A1, BCL2L12, BCL3, BCL7A, BEX1, BGN, BHLHE40, BIRC5, BMP2, BRINP1, BRSK2, BSN, BST2, BTBD17, BTBD19, BTN3A2, C1QA, C1QB, C1QC, C1QTNF4, C1R, C1RL, C1S, C1orf162, C1orf54, C2, C3, C3AR1, C4A, C4B, C5AR1, C6orf141, CA10, CA3, CA9, CABP1, CACNA1A, CACNG2, CACNG3, CADM2, CALD1, CALN1, CALU, CALY, CAMK2A, CAMKV, CAMSAP3, CAPG, CASKIN1, CASP1, CASP4, CASP6, CASP8, CAV1, CBLN1, CBLN2, CBR1, CCDC8, CCK, CCL2, CCL20, CCL5, CCL8, CCR1, CCR5, CD14, CD151, CD163, CD2, CD248, CD276, CD300A, CD300C, CD300LF, CD33, CD37, CD3D, CD3E, CD4, CD44, CD48, CD52, CD53, CD58, CD63, CD68, CD69, CD74, CD86, CD93, CD99, CDC20, CDH18, CDH20, CDH22, CDHR1, CDK5R1, CDK5R2, CEBPB, CEBPD, CELF3, CELF4, CELF5, CELSR3, CEND1, CFAP144, CFD, CFH, CFI, CHD5, CHGA, CHGB, CHI3L1, CHI3L2, CHRM1, CHRNA4, CHRNA9, CHRNB2, CHST2, CIITA, CIMAP1B, CIMAP3, CISH, CITED1, CKMT1A, CKMT1B, CLCF1, CLEC18B, CLEC2B, CLEC2L, CLEC5A, CLEC7A, CLIC1, CLU, CMTM5, CMTM7, CNN3, CNTFR, CNTN1, CNTN3, CNTNAP2, COL1A1, COL1A2, COL22A1, COL3A1, COL4A1, COL4A2, COL5A1, COL5A2, COL6A2, COL6A3, COL8A1, COL8A2, COPZ2, CORO6, COXFA4L3, CP, CPLX1, CPLX2, CPNE5, CPQ, CPVL, CRB2, CRTAC1, CRY2, CRYM, CSDC2, CSF3R, CSMD3, CSPG5, CST7, CSTA, CTHRC1, CTSB, CTSC, CTSL, CTSS, CTSZ, CTTNBP2, CUX2, CXCL10, CXCL14, CXCL16, CXCL9, CXCR4, CXXC4, CYBA, CYBB, CYTH4, CYTIP, CYTL1, DAAM2, DACH2, DCTD, DCX, DDIT4L, DDN, DDX25, DEF6, DENND2D, DES, DGCR6, DGKB, DIRAS3, DLGAP1, DLGAP3, DLL1, DLL3, DMRTA2, DNM3, DOK2, DOK3, DOK6, DPEP1, DPP10, DPYD, DSCAM, DSCAML1, DTX3L, DUSP1, DUSP23, DUSP26, DUSP5, DUSP6, DUSP9, DYNLT5, ECHDC2, ECM2, EFEMP1, EFEMP2, EGR1, EGR2, EHD2, ELAVL2, ELAVL3, ELAVL4, ELF4, ELFN2, ELK3, EMILIN1, EMILIN2, EMP1, EMP3, EN1, ENG, ENHO, EPCIP, EPHB1, EPSTI1, ESM1, ETNPPL, EVA1B, EVA1C, EVI2B, EYA1, F13A1, F3, FA2H, FABP5, FABP7, FAIM2, FAM110B, FAM114A1, FAM133A, FAM13C, FAM163B, FAM181A, FAM20A, FAM20C, FAM222A, FAS, FBLIM1, FBLL1, FBLN5, FBP1, FBXL16, FBXO17, FCER1G, FCGBP, FCGR1A, FCGR2A, FCGR2B, FCGR3A, FCGRT, FERMT1, FERMT3, FES, FGF12, FGF13, FGFBP3, FGFRL1, FGL2, FHL3, FILIP1L, FKBP9, FLNA, FLNC, FLRT1, FMOD, FN1, FNDC3B, FOS, FOSL1, FOSL2, FOXJ1, FPR1, FPR3, FRRS1L, FSTL1, FTL, FUCA2, FUOM, FUT9, FXYD5, FXYD6, FXYD7, FZD7, G0S2, GABBR1, GABBR2, GABRA1, GABRA3, GABRA5, GABRB2, GABRB3, GABRD, GABRG1, GABRG2, GAD1, GADD45A, GADD45B, GADD45G, GAL3ST4, GALNT13, GALNT9, GAPT, GBP1, GBP2, GBP3, GBP5, GDAP1L1, GDF10, GDF15, GEM, GFRA1, GIMAP2, GJB2, GJB6, GLIPR1, GLRX, GLUD1, GMFG, GNA15, GNAL, GNAO1, GNG12, GNG4, GNG5, GNLY, GPNMB, GPR158, GPR17, GPR183, GPR27, GPR65, GPR84, GPRIN1, GPSM3, GPX8, GRIA2, GRIA4, GRID2, GRIK2, GRIN1, GRIN2C, GRIN3A, GSAP, GSDMD, GYPC, GZMA, HAMP, HAPLN1, HAVCR2, HCK, HCLS1, HCST, HDHD3, HECW1, HES5, HES6, HEXB, HFE, HILPDA, HIP1R, HK2, HK3, HLA-A, HLA-B, HLA-C, HLA-DMA, HLA-DMB, HLA-DOA, HLA-DPA1, HLA-DPB1, HLA-DQA1, HLA-DQA2, HLA-DQB1, HLA-DRA, HLA-DRB1, HLA-DRB5, HLA-F, HLF, HMOX1, HMX1, HOXA10, HOXA4, HOXA5, HOXB2, HOXB3, HOXB7, HOXC10, HOXD10, HOXD11, HOXD9, HP, HPCAL4, HPD, HPSE2, HRH1, HRH3, HS3ST3B1, HSD3B7, HSPA6, HSPB1, HSPB6, HSPG2, HTRA3, IBSP, ICAM1, IER3, IER5L, IFI16, IFI30, IFI35, IFI44, IFI6, IFITM1, IFITM2, IFITM3, IGF2BP2, IGFBP2, IGFBP3, IGFBP4, IGFBP5, IGFBP6, IGFBP7, IGFN1, IGSF21, IKBIP, IL10RA, IL13RA1, IL13RA2, IL18, IL1B, IL1RAP, IL1RN, IL2RG, IL32, IL4I1, IL6, INA, IQGAP1, IQGAP2, IQSEC3, IRF1, IRF7, ISG15, ISG20, ITGA3, ITGA5, ITGAL, ITGAM, ITGB2, ITGB4, JAK3, JAKMIP1, JPH3, JPH4, JUN, JUNB, KCNB1, KCNC1, KCNC2, KCND2, KCNE3, KCNE4, KCNIP2, KCNIP3, KCNJ11, KCNJ4, KCNJ9, KCNK3, KCNN1, KCNN2, KCNQ2, KCNT1, KDELR3, KIAA0040, KIF1A, KIF21B, KIF5A, KIF5C, KLHDC8A, KLRC2, KLRC3, L1CAM, LAIR1, LAMB1, LAMB2, LAMC1, LAPTM5, LASP1NB, LAT2, LCP1, LCP2, LDHA, LEFTY2, LGALS1, LGALS3, LGALS3BP, LGALS9, LGI3, LHFPL2, LHFPL3, LHFPL4, LHX5, LIF, LILRB1, LILRB2, LILRB3, LILRB4, LINGO1, LMTK1, LOX, LOXL1, LOXL2, LPAR6, LRP4, LRRC25, LRRC32, LRRC4, LRRN1, LRRN4CL, LRRTM1, LRRTM4, LRTM2, LST1, LTBR, LTF, LUM, LUZP2, LY86, LY96, LYN, LYZ, MAN1C1, MAOB, MAP2, MAP3K6, MAP3K7CL, MAPK8IP2, MAPT, MARCO, MARVELD1, MAST1, MCAM, MCF2L2, MDK, MEGF11, MEOX2, MFAP2, MFAP4, MGP, MGST2, MICALL2, MILR1, MMD2, MMP11, MMP14, MMP19, MMP2, MMP24, MMP7, MMP9, MN1, MNDA, MOXD1, MPPED1, MRC2, MS4A4A, MS4A6A, MS4A7, MSN, MSR1, MT-CYB, MT-ND5, MT-ND6, MT1M, MTMR7, MUC1, MVP, MX1, MX2, MXRA5, MXRA8, MYBL2, MYBPH, MYCN, MYD88, MYL12A, MYL9, MYO1F, MYO1G, MYOF, MYT1, MYT1L, NALCN, NALF1, NAMPT, NAP1L2, NAP1L3, NCAM1, NCAM2, NCAN, NCF1, NCF2, NCF4, NCKAP1L, NDRG2, NDRG4, NECAB2, NEFL, NEFM, NEGR1, NEK6, NET1, NETO1, NEU4, NFKBIZ, NGFR, NKAIN1, NKAIN4, NKD1, NKG7, NKX2-5, NLRC5, NMI, NMNAT2, NNMT, NOG, NPC2, NPM2, NPNT, NPPA, NPTX1, NPTXR, NRG3, NRP1, NRSN1, NRXN1, NRXN2, NSG2, NTNG2, NTRK2, NTSR2, NXPH1, OAS1, OAS2, OASL, OCIAD2, OLFM1, OLFML2B, OLFML3, OLIG1, OLIG2, OLR1, OMG, OPCML, OPHN1, OSCAR, OSM, OSMR, PACSIN1, PAK3, PARP12, PARP9, PARVG, PCBP3, PCDH15, PCDH7, PCOLCE, PCSK2, PDCD1LG2, PDE2A, PDIA4, PDIA5, PDLIM1, PDLIM3, PDLIM4, PDLIM7, PDPN, PDZD4, PHACTR3, PHLDA2, PHYHIP, PHYHIPL, PI3, PIANP, PID1, PINLYP, PKIB, PLA2G2A, PLA2G5, PLAT, PLAU, PLAUR, PLBD1, PLCB1, PLEK, PLEK2, PLEKHA4, PLIN2, PLK3, PLOD1, PLOD2, PLP1, PLP2, PLSCR1, PLVAP, PLXND1, PNMA3, PODNL1, PODXL2, POSTN, PPCS, PPFIA2, PPIC, PPP1R15A, PPP1R1A, PPP2R2C, PRF1, PRKCE, PRKCG, PRKCZ, PRLHR, PROS1, PRSS23, PSD, PSD2, PSMB8, PSMB9, PSRC1, PTAFR, PTGER4, PTGFRN, PTGS1, PTPN5, PTPN6, PTPN7, PTPRC, PTPRN, PTPRT, PTTG1, PTX3, PYCARD, PYGL, QNG1, RAB11FIP4, RAB20, RAB32, RAB33A, RAB34, RAB3A, RAB3C, RAB42, RAC2, RANBP17, RAPGEF4, RARRES2, RASGRF1, RASL10A, RBFOX1, RBFOX3, RBM47, RBMS1, RBP1, RCAN1, RCN3, RCOR2, RDH10, RELB, REPS2, RFTN1, RGR, RGS1, RGS16, RGS7, RHBDF2, RHBDL3, RIMS1, RIMS2, RIPPLY2, RNASE2, RNASE6, RNASET2, RNF112, RNF135, RPH3A, RPL39L, RPRM, RPS6KA1, RRAS, RRM2, RTN1, RTN4R, RUNDC3A, RUNX1, S100A10, S100A11, S100A16, S100A3, S100A4, S100A6, S100A8, S100A9, S1PR3, SAA1, SAA2, SAMD9L, SAMSN1, SAPCD2, SASH3, SAT1, SATB1, SCAMP5, SCD, SCD5, SCG3, SCIN, SCN2B, SCN3A, SCN3B, SCRT1, SDC1, SDC4, SEC61G, SECTM1, SEL1L3, SEMA6B, SERP2, SERPINA1, SERPINA3, SERPINA5, SERPINB1, SERPINB8, SERPINE1, SERPINF1, SERPING1, SERPINH1, SERTAD1, SERTAD3, SEZ6, SEZ6L, SFRP2, SFRP4, SGSM1, SH2D4A, SH3GL2, SH3GL3, SHANK1, SHANK2, SHD, SHISA7, SHOX2, SIGLEC1, SIGLEC10, SIGLEC7, SIGLEC9, SIPA1, SKAP2, SLA, SLAMF8, SLC11A1, SLC12A5, SLC15A3, SLC16A3, SLC17A7, SLC1A1, SLC1A2, SLC1A5, SLC1A6, SLC22A6, SLC24A3, SLC25A48, SLC2A10, SLC2A5, SLC38A1, SLC43A3, SLC47A2, SLC67A1, SLC6A1, SLC6A17, SLC7A14, SLC7A7, SLC8A2, SLC8A3, SLCO1A2, SLIT1, SLITRK1, SLITRK5, SLN, SLPI, SMIM18, SMIM45, SMOC1, SMPD3, SNAP25, SNAP91, SNCB, SNCG, SNX20, SNX22, SOCS1, SOCS2, SOCS3, SOD2, SOD3, SOX6, SOX8, SP100, SP140L, SPAG4, SPHK1, SPHKAP, SPI1, SPOCD1, SPON2, SPP1, SPRY1, SPRY4, SPTBN2, SRGN, SRPX2, SRRM3, SRRM4, SST, SSTR1, SSTR2, ST14, ST6GAL2, ST8SIA3, STAB1, STAC, STC1, STEAP3, STMN2, STMN4, STX1B, STXBP1, STXBP2, SULF1, SULT4A1, SUSD5, SV2B, SVOP, SYDE1, SYK, SYN1, SYN2, SYNGR2, SYNGR3, SYNPR, SYP, SYT1, SYT13, SYT4, TAGLN, TAGLN2, TAGLN3, TBXAS1, TCEA3, TCEAL2, TCIRG1, TEAD2, TEAD3, TEAD4, TEF, TFPI, TGFB1, TGFB2, TGFBI, TGIF1, THBD, THBS1, THEMIS2, THRA, TIMP1, TIPE2, TK1, TLR1, TLR2, TM4SF1, TMBIM1, TMCO4, TMEFF2, TMEM100, TMEM130, TMEM151B, TMEM158, TMEM176A, TMEM176B, TMEM179, TMEM255B, TMEM71, TMOD2, TMSB10, TMSB4X, TMT1B, TNC, TNFAIP2, TNFAIP3, TNFAIP6, TNFRSF11B, TNFRSF12A, TNFRSF14, TNFRSF1A, TNFRSF1B, TNFSF13B, TNK2, TNNT1, TNR, TOX3, TPPP, TREM1, TREM2, TRIM21, TRIM22, TRIM67, TRIP6, TRPV2, TSPAN7, TSPO, TSTD1, TTC9B, TUB, TUBA1C, TUBB4A, TUBB6, TWIST1, TYMP, TYROBP, UBD, UBE2C, UBE2QL1, UCP2, UGT8, UNC13A, UNC5A, UNC79, UNC80, UNC93B1, UPP1, USH1C, USP43, USP54, VAMP5, VAMP8, VASN, VASP, VAT1L, VAV1, VCAM1, VEGFA, VIM, VIPR2, VMP1, VSIG4, VSNL1, VSTM2A, VSTM2B, VSTM2L, VWA1, VWA5B2, WAS, WASF1, WEE1, WNK2, WNT7B, WSCD2, WWTR1, XAF1, XKR7, XKR8, YBX3, YPEL4, ZDHHC11B, ZDHHC12, ZDHHC22, ZFP36, ZNF488, ZYX
